Paper: PMC12090732
Gene lists read by software from the paper's tables and supplementary files (Rummagene). Names were converted to human gene symbols, whatever the organism studied; row order is not kept.

Column: msystems.01769-24-s0002.xlsx-Table_S9-Unnamed_1
Genes (46): ABCG1, ABTB1, APMAP, ATP5IF1, BCHE, CLTC, CNOT2, CPVL, CTSL, DDB1, DNAJB4, EEF2, ELOVL6, EME1, FIS1, FUBP1, HPS3, HSPB1, HYOU1, ID1, IFI30, IPO13, ITPR1, KCND2, KDSR, KIF3B, MCFD2, MGAM, MNX1, MT-CO1, NID1, NIM1K, NMT1, NUP98, PHB2, PIK3AP1, PNLIPRP2, PPCS, PSME4, PTGR3, SUPT5H, TBXAS1, TSPAN8, TTN, UBA1, XXYLT1
